Paper: PMC12578289
Gene lists read by software from the paper's tables and supplementary files (Rummagene). Names were converted to human gene symbols, whatever the organism studied; row order is not kept.

Column: pwaf043.nxml-Table_1-Nuclear_PI_transfer_proteins
Genes (26): INPP5D INPPL1 IPMK PI4K2A PI4K2B PI4KA PI4KB PIK3C2A PIK3C2B PIK3CA PIK3CB PIK3R1 PIK3R2 PIP4K2A PIP4K2B PIP4P1 PIP5K1A PIP5K1C PITPNA PITPNB PLCB1 PLCD1 PLCD4 PLCG1 PLCZ1 PTEN
